Paper: PMC8599429
Source: Rummagene, which extracts columns of genes from supplementary tables. Genes are given as human symbols even where the study used another organism, and not in the table's order.

Column: fphar-12-761883.nxml--name
Caption: screened and obtained six core therapeutic targets: SIRT1, IL-10, MMP9, CTNNB1, CRP, and EGFR (**Table 3**)  Core targets and correlation coefficientsSIRT1IL-10MMP9CTNNB1CRPEGFR
Genes (6): CRP, IL10, MMP9, CTNNB1, EGFR, SIRT1
